Paper: PMC10349998
Source: Rummagene, which extracts columns of genes from supplementary tables. Genes are given as human symbols even where the study used another organism, and not in the table's order.

Column: nihpp-2023.07.03.547423v1.pdf-7-f_ETV2ERG
Genes (12): ATF3, ETV4, NR4A1, JUNB, ETV1, EHF, JUN, FOSL2, FLI1, ELF4, FOSL1, GABPA

Column: nihpp-2023.07.03.547423v1.pdf-8-Unnamed_1
Genes (7): JUN, BATF, NR4A1, FOSL2, JUNB, ATF3, FOSL1
